Paper: PMC4018938
Source: Rummagene, which extracts columns of genes from supplementary tables. Genes are given as human symbols even where the study used another organism, and not in the table's order.

Column: 1479-5876-12-111.nxml--Gene
Caption: Fragments of several genes were amplified with the primer sets outlined in Table **1**  Primer sequences used for Real-Time PCRTNF- αIL-1 βIL-6C3MCP-1HO-1HSP-70BAXBCL-2
Genes (6): HMOX1 BAX C3 CCL2 IL1B IL6
